Paper: PMC12934793
Gene lists read by software from the paper's tables and supplementary files (Rummagene). Names were converted to human gene symbols, whatever the organism studied; row order is not kept.

Column: media-1.xlsx-Supplementary_Table_1-Unnamed_5
Genes (925): MED16, EIF3H, GCNT1, SPRY1, CDON, DLL4, RABL2B, SIGLEC9, DDX60, EXOSC9, NFS1, PDE6D, ZNF98, MT4, SULF1, ZIM3, GATAD2B, IPO7, RERGL, SLC6A16, ANP32A, EEFSEC, SLC49A3, AQP8, TBC1D8, NACA, C1QTNF9, SCARB1, SMOC1, MAP2K4, DHRS4L2, FXYD5, GPR6, NR5A2, ACR, SYCE3, TLK1, CBR3, TRIM23, RFNG, MIER3, KDM2A, COMMD10, PHYHIP, NDUFS5, OR51A4, KRTAP19-1, ABCG8, AGTRAP, NRP1, SDHC, TRIM39-RPP21, CNTNAP2, CREB3L4, RNF175, CCDC121, HBM, FMOD, DNAJC2, EHMT2, DCC, FLII, TBC1D14, SUCLA2, CMTM4, TRIOBP, BAG2, LHB, PPP1R8, AP3D1, IQCH, BCL10, FABP4, TEPSIN, NFKBIA, KLHDC7B, RCOR1, OIP5, TMEM147, AKIRIN1, QRICH2, BAIAP2L2, SREBF1, POLR2J, IMMP1L, ORAI2, LRBA, KLF12, IARS1, RTF1, NCS1, DEFB134, RPS27, TOP3A, ZNF226, AURKAIP1, SNRNP25, TNF, ZDHHC23, EXOG, ISCA2, TLR2, DUSP1, TBX21, MSL2, MRPS14, FSHR, ZNF701, IRS1, MAP3K19, NOL12, CRIP3, NAIP, LRTM2, USH2A, APPL2, FURIN, SMKR1, PRSS16, NLRP6, MS4A6A, GUCA1C, FBXL13, SLC22A7, PLEKHO1, RABGAP1L, FAM171A1, MYO15A, DNAAF11, SIL1, AGFG1, UNC13A, PABPC1L, ZNF200, NEDD1, OR52L1, PCSK6, DNAH6, STRADB, ACSBG2, ZNF808, NOMO1, ACTR3C, TRIP12, NIPAL4, ATF6B, PLAC9, CACNA1B, SLC13A1, DOCK1, PSMA2, ZNF415, WASHC4, PICK1, MCUR1, DTX2, ZWILCH, PRIM1, NTN4, POLR2L, TOP2A, OR51A7, RGR, PACS2, APOH, USP45, KRTAP19-2, RAPGEFL1, C2orf66, HTR1D, SEMA4C, MAB21L2, FAM185A, ZFR, CFAP126, MIA, ESR2, NRIP3, CD151, PEBP4, AQP7, CCDC125, ACKR1, C10orf120, NEU4, MBD2, BICC1, MARVELD2, ATP9A, BUD31, TMEM74, CDH5, SLAMF7, RPL18, JTB, MYL5, OTULINL, STC1, CHAC1, ARIH1, ZNF709, DERA, ALKAL2, SETD9, PAQR7, KCNJ11, CACNA2D4, KIRREL3, ZNF608, ERAP1, MINDY4, MTA1, HINT1, UBE2J2, LIMK1, CADM2, CLIC5, HAAO, DDI2, DNAAF8, FOXA3, ZNF318, KRTAP19-4, ZKSCAN3, AMH, PLCB2, SLC39A1, GYG1, OR5A1, PIK3AP1, HS3ST6, HOXD8, FH, TPM2, HSD17B4, HIBADH, RPA1, KIF3A, ALKBH4, PRRX2, F2RL1, KCTD18, WT1, SLC18A3, OTOG, AFF4, SERPINF2, USP40, LTB, RAP2A, WDR19, BRAF, SPAG9, ABCG5, SLC16A14, PLEKHD1, MUC17, TMEM138, ZNRF4, ALDH1L2, MAP7, LDLRAD3, NDUFAF1, B3GALT6, OR5H14, BUB1, ZSCAN12, HTR3E, MGMT, FN3K, IFNGR1, TLN1, KCNE3, TEX22, S100A14, KASH5, COPS7B, POLR2B, SH3YL1, C19orf81, ZNF143, OVOL2, DBP, BLK, KCNQ5, ERI3, PTER, CABLES1, DLX4, CHODL, RNLS, CPSF7, ZRANB3, LCT, CYC1, SKOR1, ATOSA, SUB1, TET2, PLPP2, SCRT2, KRTAP15-1, RANBP3, SLC16A8, MAN1C1, SNTG1, C1QTNF4, ADNP2, AOC2, SLC6A12, CDK7, UBFD1, TOM1L2, FCF1, NIFK, CDS2, INTS13, CCDC9, MRPL32, ASB10, TACC3, NOX5, TRAK2, UROC1, DNAH10, NLN, ACVR2B, C1QL3, CST9L, CD44, ZNF479, NME1, CD27, UBXN4, LY6H, KATNAL1, RAC3, TMPRSS7, DAGLA, SH2D3A, HMGA1, LEAP2, LGMN, STX11, ACOT7, TSPAN4, TLCD4-RWDD3, SNRPA, PSMD7, SLC4A11, UGT2B11, RAB5A, C7orf25, RFK, FUT5, EDEM2, FAM177A1, NR3C2, FBXO36, SYT2, BAZ2B, VAC14, OR5H15, TMEM268, SLC51B, COL24A1, MITF, CCDC57, PGM1, MAD2L1, TNRC18, ZSWIM2, TNFRSF18, RBM47, JDP2, KBTBD2, ABCD4, PRORP, PCBP1, WNT3, CD209, NTRK3, DGLUCY, AK5, LINGO1, HYDIN, LRRC61, UBE2K, KRTAP10-10, ARHGEF18, C6orf58, TBC1D31, TRAF7, MYEF2, ADGB, GPR157, OR2V2, TFF1, SERHL2, ZNF451, MTSS2, LYPD1, MRPL1, OR4D6, DEFB135, CALHM6, NDUFA9, HEBP1, FAM178B, SYN3, PPWD1, SP140L, LPCAT2, C6orf118, HDAC11, PAK2, AHNAK, OPLAH, TMEM129, SHLD3, NLRP4, SACK1B, TPCN2, ASXL3, SNX5, ANKRD13D, HEXB, PRRT1, SGTB, TRPM1, MED8, CTSC, NUP210L, CELF4, PHACTR2, TMEM217, SNX13, TMEM184A, UCP3, SLC25A21, C4B, P4HA2, PIM1, KLHL25, KCNH5, ABCB5, TRABD2B, GATA4, GPT2, IGLON5, NUSAP1, KCNV1, TMEM216, ALS2, GTF3C3, LHFPL2, GDNF, ELOVL4, PC, CRHR1, LCN8, ASTL, GRK2, CALCRL, PBX2, CAPZA3, ERH, RCBTB1, NPPC, BCAM, TSHZ1, LRRC17, LALBA, WSB1, H2AC6, SPPL2C, ZP3, IRAK3, SCRN2, ARL17B, YPEL5, PNPLA3, PRPH, CAMK2A, OR51B4, CALM2, TLCD4, ITPKA, CPEB1, RPS14, QPCTL, VPS11, SHARPIN, ITGA5, CCDC180, LILRB4, EIF4H, SAMM50, FBXO21, RFX1, SLC22A6, IFFO1, EEPD1, TMEM243, IL23R, DOCK2, HID1, ZNF446, GLP1R, FIBCD1, DPY19L4, C6orf15, PMPCB, ZNF655, REST, RAB13, PHF19, PIGG, FCER2, ZNF83, ENOSF1, LLGL1, STRIP2, ECI1, MUC12, CEP295, IFNE, MAK16, IL4, THRB, SCNN1D, FEZF1, SLCO2B1, SEMA3A, YES1, DDN, MAPK14, FASN, STK32A, SCAMP1, PTH2R, GID4, RPTOR, FKBPL, CYP4F12, AKR1B1, IFNA4, MRPS33, AFAP1, QKI, PTMA, ZNF160, RNF141, HJURP, ZNF622, KDM8, DRC12, CBLC, LRRC45, CRTAM, GALNT6, RAI1, RBM12, DNAH8, MORC1, NDUFA11, ZFP42, GOLGA6L2, COLEC11, CHMP1B, FAM167A, PAPPA2, OR2Z1, ZBTB12, TMSB10, TNFSF8, FAM204A, AKT1, C20orf173, NCLN, SHANK3, JAKMIP2, OSTN, CRACR2B, KRTAP19-3, RARB, SH3RF3, CUEDC1, TAAR8, MGME1, CRTC2, RAB3GAP1, CST8, PHIP, PRAM1, GAPDH, MAP1LC3A, WFIKKN2, THSD7A, SP100, C8orf74, EFCAB10, HECTD1, RBP5, SAXO2, TRIM39, PPP2R3C, GSS, GBX1, PPP2R3A, ATP5ME, XKR6, DRG2, OMD, SF3A2, CASC3, QPCT, MTMR12, EARS2, GRPEL1, PLCZ1, NPAS2, MGAT4B, ACTMAP, H2AC11, ITGA7, BCL2L15, ALKBH5, FBXO39, PM20D1, NRXN2, CBL, FBXO33, DRC3, NME2, C10orf105, HOXA2, GORASP2, SLC38A10, SYNE3, NAV1, C12orf75, EMSY, IRF2BP2, CFAP410, H1-6, USP48, R3HDM1, RIPK2, OR9Q1, MIPOL1, PP2D1, DMTF1, MYH15, TRA2A, FN3KRP, CAMKK1, PPIL6, ADGRA1, TBCC, DCP1B, OGN, NEFM, PGAP2, SLC7A11, NME1-NME2, CLPTM1L, RPP14, OVCA2, AP4S1, GUCA1A, SNX19, PSMD5, HPS4, PROM1, NENF, FHIP1A, CNOT6L, RRBP1, APOL1, ONECUT2, TTI2, KRTAP10-11, CPTP, RXYLT1, PIGS, EYA2, AKR1E2, RGPD1, DCLK1, SEC14L5, GK2, SHMT1, PRMT8, PDYN, RFX2, RAI14, FAM24A, SELENBP1, PLCL1, NID2, EXPH5, HOMER2, CAMK4, PDLIM4, DMAP1, CUEDC2, ARHGAP27, C16orf89, SIRT6, CNTN2, SYDE2, MCAM, HES2, TRAPPC13, CCNC, RAD17, IL2RB, CDCP1, CCL13, WNT9B, MECOM, CENPO, PLEKHJ1, UBE2D2, FITM2, HACD2, CACNA1D, CHKB, PAK1, EBF3, HAVCR1, LMAN1, ZNF18, ARHGEF28, GRM5, CHST13, NPC2, ID3, BRIP1, UNC79, SPESP1, CSF3R, ERN1, SMYD4, ASCC2, CENPK, BRPF1, ATPAF2, SFRP2, NEIL3, ALG1, ECM2, APP, NSMAF, PLXND1, H4C3, HMGN3, BKGD, PRR23C, RWDD3, NR4A2, GMPPA, DENND2B, CXXC5, PNISR, AIF1, KANSL1, TUB, OPTN, SDF2, RMDN2, GTSF1, ZXDC, NSF, TLR4, MEOX1, IGFBP4, CENPP, SGCZ, KIAA1586, SYNE2, CHD9, COQ7, RFC1, SAPCD2, ESPN, ITPKC, GALR3, CTSG, PLEKHM1, SDCBP, MYO1F, FTMT, MRPS28, ADAMTS17, RASL12, METTL16, TSC22D2, TMBIM4, EMC10, TRAF1, SLC45A4, MRPL20, ZNF695, CPT1B, ADI1, SULT1A1, WDR97, FNBP1L, CADM1, GPRC6A, PLA2R1, BBS7, ANKRD63, CD2AP, C1orf141, PIGU, MT1E, LRWD1, TNFRSF4, NTF3, KPNA7, IER2, CAB39L, SIGLEC10, IL1RAP, CMTM3, GJA8, DCP2, C1QTNF3, PRKD1, FBXW2, TRPM2, PKP2, VMAC, AOPEP, DNMT3L, PTGR3, MYH7B, PLCD1, MRI1, TSPAN3, PDE4B, ZDHHC4, USP29, SFRP4, NCEH1, SMCR8, RFC2, MSL1, HPN, MAPT, TMPRSS6, MIS18A, TBL2, AVEN, SLC35G1, NOL8, MLXIPL, FBXW10, TEKT1, SLC35D4, ESRP1, ARHGAP44, AP4B1, BEAN1, SZT2, MTRES1, ANKRD36C, ASPN, ARB2A, PFKL, WDR89, ACP1, CAST, B4GALT7, CPVL, FGFR4, KRTAP13-4, MUC22, C11orf87, STH, PRKAG1, IPPK, CEBPD, DPH1, MBTD1, RFC3, PSMA6, KIAA0513, SLC39A14, ACTG1, SWI5, MAPK8IP2, WWTR1, ARAP2, KCNC4, TAF1D, CD59, CACNG8, DENND4B, RPL9, RNF113B, ZIK1, BAK1, CIB4, NF2, WDR81, TRA2B, SH3RF2, ZNF777, HTR1E, FMN1, C3orf22, S100A16, KHDRBS2, VPS45, GOLM1, ZNF414, GPR151, LYVE1, ELP4, RHBDD1, ZNF500

Column: media-1.xlsx-Supplementary_Table_2-Unnamed_4
Genes (928): ZNF415, TMA16, AKR1C1, ANKRA2, TMCC2, DDX55, EID2, NKAIN4, BKGD, RPUSD2, FHIP1A, SLC35D4, MGAT1, SYCE1, ZNF641, HELB, GNB3, TCERG1L, ZKSCAN5, UBA7, LALBA, MRPL3, CCDC121, IGSF8, CBX2, COL9A2, CER1, NETO2, GPS2, MEI1, NPR2, SH2D4B, CERCAM, ZSCAN5C, ZNF510, SCRT2, CEP295, BHMT2, CTF1, MYO18B, IGFBP6, LIN28B, FTMT, NKX2-8, GKN2, DMTN, SOBP, CPLX4, PTPN5, GLIS3, PHLDA2, GTSF1, ZBTB21, CCN3, ALAD, SSBP3, EMC4, ARHGAP20, RAB11FIP4, NEURL4, WDR86, HSD17B12, ZNF774, EDN3, MED1, KLK15, OR10Z1, CCDC3, MATCAP2, DPP6, ITGB7, FOXN3, ETV5, ATP8B1, RBP2, OR9G4, CLEC2D, TMPRSS6, SAMD14, SEC24B, METTL5, C11orf16, HIGD1C, CTNNB1, IKZF1, ACOT13, RGS16, ISX, TRIP12, CHMP4C, FYB1, SNX9, TRPM6, ASGR1, DNHD1, CD86, ANKRD54, ZNF512, ZC2HC1B, KLRF1, TAAR2, ZNF529, LVRN, ZNF804A, TIMM23B, MKRN2OS, OVOL2, MYH9, ZNF160, PPFIA3, MYO1F, BUB1, OR4A16, IFT81, SBF2, KLB, RBM27, TMTC4, SP2, SLC39A14, EXPH5, RGS6, SKAP2, FSD2, ZCCHC2, SUSD5, PSMA7, PHLDA1, ATP9B, PLEKHG3, SMTNL2, ADGRA1, PCMT1, NOP10, CMIP, ZNF79, DDR1, DECR2, CNTN2, ANKRD61, ERP29, SLC29A1, ASTE1, MS4A12, IL27, LMNTD2, PRKACB, NDUFAF1, IFNA17, POLR3K, COL3A1, SLC7A11, TSBP1, EP300, IFNA4, HEG1, PHF5A, SLC46A3, SYNJ2, KCNJ2, SLC35B2, UCP3, CLASP2, CAP2, OR4C15, CAVIN1, CMC1, ALDH1L2, CXCR4, NRIP3, LSM14B, OGFR, RFX2, VPS53, MCMDC2, TMEM147, FAM204A, ZNF740, HLA-DQB1, ZNF557, NUSAP1, TXNDC12, RIMOC1, LILRB4, GNAT1, OR9Q1, CHPF, CFAP126, PICK1, FCAR, PLN, ZNF296, S100A14, COL18A1, NTF4, ZNF18, UBXN10, RIC3, FOXL1, ABCB9, SLC22A15, SEMA5A, FGF17, HSP90AB1, KALRN, C2orf66, PPP2R5A, TUBB1, AP3B2, ARL8B, PFKL, FMOD, ARHGEF18, RABEPK, MYEF2, SLC60A2, TYR, ELOF1, UBAP2, HES2, ERN1, STRN, PGLYRP4, ESPN, ASAP3, CDIN1, AZI2, CDHR4, NHLRC1, ZNF57, KMT5B, IDNK, CACNA1I, SDK2, MGAT5, PRELID3B, BSN, MICAL3, SIRT6, TMEM9B, LRWD1, MYO1H, ELFN2, RAI14, GPR171, PLAGL1, SHROOM3, NF2, ASCL3, ZNF843, ZNF358, WDR36, ZFYVE26, MEGF8, ACO2, CDH18, PLEC, REPIN1, GNG7, ELAPOR2, ZEB1, KRT86, TMEM258, ESRRG, ZNF446, ZNF134, EVPLL, LSS, ZNF454, TMPRSS11A, CLASRP, C1orf105, BTBD8, PTN, KLK5, TMEM198, LIPK, DAB2, ANKRD36C, ARHGEF28, GTF2H5, POLR3H, WDR91, GAS2L1, SIGLEC9, TSPO2, CD69, PKM, SPATS1, CHD7, POU6F2, RSPH9, ERBIN, IRX5, ACTN1, WDR25, TAGAP, LATS1, ZDHHC14, MYRF, SNX13, CEP76, ARF4, SLC28A3, KMT5A, THOC5, ATXN7L3B, MACO1, CDS2, ANGEL2, KRTAP5-11, NPC2, MGMT, ISG20, CRISP1, OTULINL, RBBP5, CNTLN, ADIRF, ATP5F1E, RABL3, CST11, IPO7, SPINT1, SHMT1, RMDN2, WASHC4, PRKN, EYA4, VASH1, BCO2, FGL1, POLN, KRTAP22-1, TBC1D17, SLC38A10, GTF2H4, NCBP1, PNRC1, H1-7, C15orf61, LRP1B, FADS3, CPA6, HTT, IVD, ENOSF1, FAM219A, HYAL3, CTTNBP2, TTYH1, SIVA1, EWSR1, CXADR, PLEKHH3, BANF2, CFAP184, DMTF1, COX6A1, OTULIN, AKR1B1, LXN, MRPL1, TBC1D14, HYAL1, SEMG1, PPP1R3B, LOXL3, NOL8, MBD2, TLR9, CARNMT1, ZNF768, EIF5A, HS3ST2, DPRX, SAMHD1, FAM228A, PMM1, MAPK14, NIPSNAP1, ATP2C1, KLF9, ARIH1, CLCA1, DAGLA, PDK2, YJU2, KRTAP19-2, OLFM1, KRTAP19-3, ZNRF4, CASP2, DENND6A, H2BC5, SNRNP70, TMEM215, ZNF605, CENPP, NFKBIA, MOBP, TOPORS, PROM1, SLC6A12, COMMD7, ABCD2, MTFR1, ANO8, SENP1, SSRP1, MCOLN1, PYDC1, GFM1, AFF3, CD1D, CHODL, TEX2, SLC25A21, LMAN1, PEX11G, MS4A3, GPR26, BARHL2, PYGM, RPA1, SKI, SCRN2, OBSL1, ZNF524, GOPC, NFS1, RARRES1, DLL3, ZNF28, MED17, KLK3, PI3, BRAP, TIGD1, RBL1, SLC16A10, PGLYRP3, AMDHD1, CCDC126, MXRA7, PNO1, RBM47, CDK12, DEXI, GINM1, MTHFSD, MISP, GFRA4, PACC1, IFNA6, PDE3A, LAMC2, PSMG2, MINDY2, TDRD7, MTIF2, RFPL1, RANGAP1, OIP5, C10orf71, PRUNE2, ARSI, PTHLH, OTOG, CNOT6L, AKTIP, TDP2, KCNK9, GBP5, POU3F1, RERGL, SNRNP25, IMPA1, AKT1, VASH2, PSMD7, CCDC179, HPS5, TMEM243, AIM2, MOV10L1, PHETA1, NDUFS6, TBCC, PCSK6, BAHD1, SNU13, RNFT1, MAPKAPK5, KHK, ZFP69B, GNAL, KLHL25, SCUBE2, ALPI, TKT, MS4A4E, BECN1, PAPPA2, AIMP2, IFNA21, CYB5D2, SREBF1, MTSS2, MTCL1, VPS35L, CAMK4, BRD3, NPAS1, KCNV1, GATA4, PIWIL3, UTP15, MROH2A, RTF1, SETD9, EDDM3A, ARMC1, LTB, CEP85L, FERRY3, LTA4H, OR2G6, CSAD, KASH5, NKPD1, CEP120, ASTL, PPP6C, PTGDR2, FMN1, CHMP4B, SIGLEC10, ELFN1, CHADL, FBXL20, ESYT1, ZNF787, LIMK1, SLC1A4, EIF2AK1, VPS45, HJURP, CPEB1, ZNF143, PMS2, GRAMD2A, TMEM101, NINJ2, DESI1, IARS1, CCDC134, ZFR, ITGAL, BAIAP2, DEPDC1, DPY19L2, PREX2, FUS, SPATA13, ALPK3, CDH12, ZNF821, S100A13, CSGALNACT2, CENPM, SCAI, CYP24A1, L3MBTL2, HPN, ZNF467, PKP2, ZNF691, ARHGAP29, KRTAP13-4, XBP1, DNAAF10, SPAM1, CLVS2, RPS6KC1, MYO9A, H2AC11, TTPA, RPL35, FCRL2, AKAP13, FGF20, SEMA3F, CAMSAP2, ZC3H7B, MCOLN2, PRPH, CGB7, MAP2K4, PLEKHO1, ERBB3, RPLP1, RPS27A, PTPDC1, APPL1, ANKRD18B, RPGRIP1, STX18, ASAH1, TRAFD1, FKBP15, TRIOBP, ABCC8, ATP5ME, SEMG2, HESX1, NTF3, HOXC11, CLEC2L, ZSWIM6, OR5T2, EEPD1, HSD3B7, TAF1D, ATXN2, XAB2, MKRN2, HEBP1, FCER2, RSRP1, UBE2U, APCDD1L, LRRC49, PDSS2, ZER1, MS4A2, MRI1, SPIRE1, ATXN1L, NR6A1, LSM7, KCNC4, PTRH2, CELF4, MUCL3, DENND2B, G3BP1, DCBLD1, SVIP, NAGLU, NLN, MCAM, VTI1B, BAIAP2L2, KRT81, CRACR2B, FNDC1, ZNF747, MYOM1, TIMM50, COL13A1, AP1B1, UHRF2, CDK2AP1, MOV10, MORC1, PRSS23, TRIM72, OGN, DSPP, COLEC11, NXPH1, KIF21A, CRACD, CEP112, AMER3, SACK1C, YES1, CARD9, MRPL20, POLI, RPL9, TTC27, CAB39L, LHB, ZNHIT6, RHCE, DGLUCY, INTS13, ATXN1, VWDE, OR4A15, FBXO4, TMED2, COL2A1, EFHD1, SPTBN5, DRG2, CCDC32, MBD3L1, CAMSAP1, OR8J3, PRAMEF1, TRIM6, FARP1, UBE2R2, TYW3, CNN1, FADS2, TLDC2, IL4, RET, GUCA1C, TCF7L1, SPTBN1, MKX, MTFP1, RIGI, NR4A2, JPH2, RPL39L, HSCB, TRIM9, LSP1, VMAC, IFNA5, SUB1, MAP7, MICALL1, VTCN1, NTAN1, SLC7A7, OSER1, LIPG, UROC1, ZNF414, SPARC, TROAP, USP3, PDE12, ATAD1, CPNE1, TOM1L2, FAM163A, TPCN2, USP24, GPR87, ATPAF2, LY6E, CNTN4, CGB3, OR10H4, NEDD1, C9orf40, PWWP2B, SNAPC4, LSM12, ABCB5, CHD1L, CEMP1, OR10AD1, METTL21A, TSEN2, TWF2, SPRN, NUP43, LPA, SH2B3, PRSS16, NDUFA11, TOB2, RPS14, CGREF1, IQGAP1, RFLNB, DFFB, ACAD10, OPCML, IL38, KRTAP19-1, SLC16A8, CLIC4, POFUT3, PRRT1, FOXF1, VDAC3, IST1, TMEM50A, OR51S1, DYM, CRYZ, TAS1R3, PYY, MITF, IQCF1, SEMA6A, CXCL13, EIF3H, OSMR, DMBT1, FBXO40, POLR2J, TRIM62, WDR38, ANXA13, ITGAM, CIB4, GPR37L1, KCNE4, CHRNG, ZFPM1, SFTA2, GCNT1, EEF1AKMT1, MAB21L2, NUAK1, FURIN, DOK1, ADSS1, APPL2, DLL1, FABP4, RPL12, TEF, NPY1R, TRPM2, CACNG7, RPL7, GPN1, RASGRP2, HACE1, TTI2, BBS12, BCAP29, VAC14, ILF2, PRMT8, CYP2E1, MMP26, RBM12, C2orf80, RNF168, LENG8, AP4B1, CRB3, TTLL8, OR6Y1, PEBP4, AKIP1, TIAM2, CASZ1, TUB, SNAP91, AMDHD2, DNLZ, USP42, ALDH2, KIF16B, OMD, RFK, PAX2, LRP11, TTLL13, KNL1, PIM1, TMEM116, SDHC, HUNK, ISCA2, TBL2, GTF2E1, ACSBG2, PRAM1, SSB, TREX1, EGF, CXXC5, ALKBH4, CATSPER4, ANXA10, MS4A6A, PRR23C, ASIC5, MAK16, LAX1, SKOR1, CIMAP1D, SCARA5, GTPBP3, HLA-DOA, S100A1, ARHGEF37, CD180, CBR4, ALAS1, DHX40, BTF3L4, EIF1, REG3G, PTPN7, LYPD6B, CSDC2, ARFGEF2, CLTC, IQCH, TBC1D15, PPP1R37, MAP2K5, CTSG, IMPACT, STK32A, CAMSAP3, SNRPE, GTF2H1, FHAD1, MLXIPL, PIP4K2A, MYO6, QTMAN, ASB8, FADS1, SLC16A14, CREB1, ITGAX, ULBP3, SCARB1, SUPT5H, RXYLT1
